Paper: PMC12096195
Gene lists read by software from the paper's tables and supplementary files (Rummagene). Names were converted to human gene symbols, whatever the organism studied; row order is not kept.

Column: ao5c00981_si_001.pdf-1-Gene
Genes (40): ADRB2, AHR, AKT1, APOD, AR, BAX, BCL2, CASP3, CCNB1, CHEK1, CYCS, EGLN1, ESR1, ESR2, FOS, FOSL1, FOSL2, GSK3B, HIF1A, IGF2, MAOB, MAPK14, MMP9, MPO, NCOA1, NCOA2, NFATC1, NOS2, NOX5, PDE3A, PKIA, PRSS1, PTGS1, PTGS2, RELA, RXRA, SLC6A4, TDRD7, TP53, VEGFA

Column: ao5c00981_si_001.pdf-2-Gene
Genes (27): ADRA1A, ADRA1B, CASP8, CASP9, CAT, CCNA2, CDKN1A, CHRM1, CHRM2, CHRM3, CHRM4, CHRNA2, FASN, GABRA1, JUN, KCNH2, MAP2, MTOR, NR1I2, NR3C2, OPRM1, PGR, PLA2G4A, PON1, PRKCA, SCN5A, SOD1
